Source: Rummagene, which extracts columns of genes from supplementary tables. Genes are given as human symbols even where the study used another organism, and not in the table's order.

Genes (17): ABCB7, ANXA2, ATP8B1, BRIP1, CIITA, CLCN5, COL21A1, DCBLD2, FHIP1A, LIMS1, MAP2K6, NFATC1, PASD1, PEAK1, PHF21A, ZBED8L, ZNF445
Column: SRT-29-e13497.nxml--Gene
Caption: top 10 hypomethylation and hypermethylation genes in tumors versus controls were listed in Table **2**  The top 10 hypomethylation and hypermethylation genes in gene regions other than the promoter in tumors versus controlsLIMS1ABCB7BRIP1NFATC1LINC01020COL21A1MAP2K6PEAK1LOC339862ATP8B1PASD1MIR5192ZNF445DCBLD2CLCN5FAM200APHF21AANXA2FHIP1ACIITA

Paper: PMC10579628
